Paper: PMC10154525
Gene lists read by software from the paper's tables and supplementary files (Rummagene). Names were converted to human gene symbols, whatever the organism studied; row order is not kept.

Column: Table_1.xlsx-96snp-Unnamed_1
Caption: SNP variants were carefully selected based on 40 peer-reviewed published articles from PubMed (see **Supplementary Table S1**)  Click here for additional data file
Genes (54): ABCB1, ABCC2, ABCC4, AKT2, APOA1, ATG10, ATG5, ATM, BRCA1, BRCA2, BRIP1, CASP8, CBR3, CDA, CDKN2A, CES2, CHEK2, COMT, CYP19A1, CYP1B1, CYP2C9, DPYD, EPCAM, ERCC1, ESR1, ESR2, EXO1, FABP4, FGFR2, GSTP1, IL6, KDR, KEAP1, LSP1, MAP3K1, MTHFR, NEK10, NTRK2, OTUD7B, PALB2, PDK1, PPP2R2B, PTEN, RNF115, SETBP1, SLC4A7, SOD2, STXBP4, TLR1, TLR3, TOX3, TTC28, ZMIZ1, ZNF365

Column: Table_1.xlsx-35snp-Gene
Caption: SNP variants were carefully selected based on 40 peer-reviewed published articles from PubMed (see **Supplementary Table S1**)  Click here for additional data file
Genes (24): ABCC2, ABCC4, ATG5, ATM, BRCA1, BRCA2, BRIP1, CASP8, CHEK2, DPYD, ERCC1, ESR1, GSTP1, KDR, KEAP1, LSP1, MAP3K1, MTHFR, NEK10, PDK1, RNF115, SLC4A7, STXBP4, TOX3

Column: Table_5.xlsx-Sheet1-Unnamed_1
Caption: a gene-proximal (<1Mb) SNP (47). 48 cis-eQTL genes for 16 SNPs were found ( **Table S5**)  Click here for additional data file
Genes (37): ABCC4, ABCG2, ACAT1, BRCA2, BRIP1, C11orf65, CASP8, CCDC117, CHEK2, CLCN6, COX11, CUL5, FLACC1, HLF, HSCB, IMPA1, KIAA2013, MAP3K1, MED13, MFN2, MTHFR, NEK10, NPAT, NPPA, PKD2, PLOD1, POGLUT3, PPIL3, SETD9, SNX16, SRD5A3, STRADB, TMEM237, TNNI2, TNNT3, TTC28, XBP1
